Source: Rummagene, which extracts columns of genes from supplementary tables. Genes are given as human symbols even where the study used another organism, and not in the table's order.

Genes (12): BRCA2, BRIP1, CYP2D6, CYP3A5, EGFR, ERBB2, GSTM1, GSTT1, KRAS, NQO1, PTEN, UGT1A1
Column: mmr-16-04-4784.nxml--Gene
Caption: cancer-associated gene polymorphisms/mutations were found out of the 416 genes sequenced (Tables I and **II**)  416 genes for analysisRARARASGEF1ARB1RECQL4RELNRETRHBDF2RHOARICTORRNF146RNF43ROS1RPTORRRM1RUNX1SBDSSDHASDHAF2SDHBSDHCSDHDSERP2SETBP1SETD2SF3B1SGK1SH2D1ASLX4SMAD2SMAD3SMAD4SMAD7SMARCA4SMARCB1SMC1ASMC3SMOSOX2SPOPSRCSRSF2STAG2STAT3STAT5ASTAT5BSTILSTK11STMN1STX11STXBP2SUFUSUZ12SYN3TCN2TEKTEKT4TERCTERTTET2TGFBR2TLE1TLE4TMEM127TMPRSS2TNFAIP3TNFRSF14TNFRSF17TNFRSF19TOP1TOP2ATP53TP63TPMTTRAF2TRAF3TRAF5TSC1TSC2TSHRTTF1TUBB3TYMSTYRU2AF1UGT1A1UNC13DVEGFAVHLWISP3WRNWT1XIAPXPAXPCXPO1XRCC1YAP1ZAP70ZBTB20ZNF217ZNF703ZRSR2

Genes (92): ACTB, ADH1B, AIP, AKT1, AKT2, AKT3, ALDH2, ALK, AMER1, AP3B1, APC, AR, ARAF, ARID1A, ARID2, ARID5B, ASXL1, ATM, ATR, ATRX, AURKA, AURKB, AXIN1, AXL, B2M, BAG6, BAP1, BARD1, BCL2, BCL2L1, BCL2L2, BCORL1, BLM, BMPR1A, BRAF, BRCA1, BRCA2, BRD4, BRIP1, BTG2, BTK, BTLA, BUB1B, CALR, CBL, CCND1, CCNE1, CCT6B, CD22, CD274, CD58, CD70, CDA, CDC73, CDH1, CDK10, CDK12, CDK4, CDK6, CDK8, CDKN1B, CDKN1C, CDKN2A, CDKN2B, CDKN2C, CEBPA, CEP57, CHD4, CHEK1, CHEK2, CKS1B, CREBBP, CRKL, CROT, CSF1R, CSF3R, CTCF, CTLA4, CTNNB1, CUX1, CXCR4, CYLD, CYP2D6, DAB2, DAXX, DDB2, DDR2, DDX1, DHFR, DICER1, DIS3L2, DLG2
Column: mmr-16-04-4784.nxml--ABCC2

Genes (103): DNM2, DOCK1, DOT1L, DPYD, DUSP2, EBF1, ECT2L, EED, EGFR, EGR1, EP300, EPCAM, EPHA3, ERBB2, ERBB3, ERBB4, ERCC1, ERCC2, ERCC3, ERCC4, ERCC5, ESR1, ETV1, ETV4, EWSR1, EXT1, EXT2, EZH2, FANCA, FANCB, FANCC, FANCD2, FANCE, FANCF, FANCG, FANCI, FANCL, FANCM, FAT1, FBXO11, FCGR2B, FGF19, FGFR1, FGFR2, FGFR3, FGFR4, FH, FIP1L1, FLCN, FLT1, FLT3, FLT4, GADD45B, GATA1, GATA2, GATA3, GATA4, GATA6, GNA11, GNA13, GNAQ, GNAS, GPC3, GRIN2A, GRM3, GSTM1, GSTP1, GSTT1, HBA1, HBA2, HBB, HDAC1, HDAC2, HDAC4, HDAC7, HGF, HNF1A, HNF1B, HRAS, ID3, IDH1, IDH2, IGF1R, IGF2, IKBKE, IKZF1, IKZF2, IKZF3, IL13, IL7R, INPP4B, INPP5D, IRF1, IRF2, IRF4, IRF8, JAK1, JAK2, JAK3, JARID2, JUN, KDM2B, KDM5A
Column: mmr-16-04-4784.nxml--DMNT3A

Genes (102): KIF1B, KIT, KMT2A, KMT2B, KMT2C, KRAS, LEF1, LMO1, LSP1, LYN, LYST, LZTR1, MAP2K1, MAP2K2, MAP2K4, MAP3K1, MCL1, MDM2, MDM4, MECOM, MED12, MEF2B, MEN1, MET, MGMT, MITF, MLH1, MLLT10, MLPH, MPL, MRE11, MSH2, MSH3, MSH6, MTHFR, MTOR, MUTYH, MYC, MYCL, MYCN, MYD88, MYNN, NBN, NCSTN, NF1, NF2, NFKBIA, NKX2-1, NOTCH1, NOTCH2, NPM1, NQO1, NRAS, NRG1, NSD1, NT5C2, NTRK1, PAG1, PAK3, PALB2, PAX5, PBRM1, PC, PDCD1, PDCD1LG2, PDGFRA, PDGFRB, PDK1, PHF6, PHOX2B, PIK3C3, PIK3CA, PIK3CD, PIK3R1, PIK3R2, PLCE1, PLK1, PMS1, PMS2, POLD1, POLD3, POLE, POT1, PPP2R1A, PRDM1, PRF1, PRKAR1A, PRKCI, PRKN, PTCH1, PTEN, PTPN11, PTPN2, PTPN6, PTPRO, QKI, RAC1, RAD21, RAD50, RAD51, RAD51C, RAD51D
Column: mmr-16-04-4784.nxml--KDR

Genes (101): CCN6, RARA, RASGEF1A, RB1, RECQL4, RELN, RET, RHBDF2, RHOA, RICTOR, RNF146, RNF43, ROS1, RPTOR, RRM1, RUNX1, SBDS, SDHA, SDHAF2, SDHB, SDHC, SDHD, SERP2, SETBP1, SETD2, SF3B1, SGK1, SH2D1A, SLX4, SMAD2, SMAD3, SMAD4, SMAD7, SMARCA4, SMARCB1, SMC1A, SMC3, SMO, SOX2, SPOP, SRC, SRSF2, STAG2, STAT3, STAT5A, STAT5B, STIL, STK11, STMN1, STX11, STXBP2, SUFU, SUZ12, SYN3, TCN2, TEK, TEKT4, TERT, TET2, TGFBR2, TLE1, TLE4, TMEM127, TMPRSS2, TNFAIP3, TNFRSF14, TNFRSF17, TNFRSF19, TOP1, TOP2A, TP53, TP63, TPMT, TRAF2, TRAF3, TRAF5, TSC1, TSC2, TSHR, TTF1, TUBB3, TYMS, TYR, U2AF1, UGT1A1, UNC13D, VEGFA, VHL, WRN, WT1, XIAP, XPA, XPC, XPO1, XRCC1, YAP1, ZAP70, ZBTB20, ZNF217, ZNF703, ZRSR2
Column: mmr-16-04-4784.nxml--RAF1

Paper: PMC5647100
